Gene lists read by software from the paper's tables and supplementary files (Rummagene). Names were converted to human gene symbols, whatever the organism studied; row order is not kept.

Genes (19): CHORDC1, DNAJA1, NUDCD2, RUVBL2, DFFA, PPID, CHAF1A, PDCD5, DNAJA3, AHSA1, FKBP4, PPIH, AIP, NUDCD3, DNAJB1, TP53, CHAF1B, NPM1, HSPA4
Column: elife-103537-supp1.pdf-0-Unnamed_0

Paper: PMC12422735
